Source: Rummagene, which extracts columns of genes from supplementary tables. Genes are given as human symbols even where the study used another organism, and not in the table's order.

Genes (1884): AAK1, AAR2, AARD, AARS2, ABAT, ABCA2, ABCC10, ABCC8, ABCD1, ABCD4, ABCF1, ABHD8, ACAT1, ACBD6, ACLY, ACOT7, ACOT9, ACOX3, ACSL1, ACSM6, ACTB, ACTR2, ACTR5, ACTR6, ACTR8, ACVR2B, ADAM19, ADAMTS9, ADAP1, ADGRF3, ADISSP, ADM2, ADM5, ADNP2, ADPRH, ADRB1, ADRB2, ADSS2, AEN, AFDN, AFG1L, AGAP5, AGFG2, AGK, AGMAT, AGPAT5, AHCYL2, AIF1L, AIMP2, AKR1A1, AKT3, ALDH1B1, ALDH9A1, ALG3, ALKBH8, ALMS1, AMIGO2, AMPD3, AMT, ANAPC15, ANAPC7, ANKRD24, ANKRD31, ANKRD46, ANKRD54, ANKRD6, ANO10, ANO2, AP3M2, AP4B1, AP5M1, AP5S1, APBA3, APC, APEX1, APLP1, APOBEC3F, APOL4, APPL2, AQP4, AQP5, AREL1, ARF1, ARHGAP1, ARHGEF3, ARHGEF4, ARID1A, ARID1B, ARL15, ARL5C, ARL8A, ARMC10, ARMCX3, ARMH4, ARPC1A, ARPC3, ARPIN, ARVCF, ASB1, ASF1A, ATAD2B, ATAD3A, ATAD5, ATF1, ATF6B, ATG14, ATG3, ATG5, ATL1, ATN1, ATP2A3, ATP5F1A, ATP5MC2, ATP6AP2, ATP6V0D1, ATP6V1A, ATP6V1B1, ATP6V1C2, ATP7B, ATP9A, ATRAID, ATXN10, ATXN7, AVL9, AZIN1, B3GALT4, B4GALT4, BAD, BAG1, BAK1, BAMBI, BARD1, BCAR3, BCLAF1, BCLAF3, BDH1, BDP1, BEND3, BEND7, BEST4, BET1, BHLHE41, BICC1, BID, BIN3, BLMH, BLTP3B, BLVRB, BLZF1, BMAL1, BMP8B, BNIP2, BOD1L1, BPGM, BPHL, BPIFB2, BPIFB6, BRAP, BRAT1, BRD3OS, BRD7, BRF1, BRF2, BRWD1, BSDC1, BTN2A2, BTRC, BUB1, BUB3, BUD13, C11orf65, C11orf98, C12orf75, C14orf93, C19orf47, C19orf81, C1R, C1orf21, C1orf210, C1orf35, C1orf74, C21orf91, C2orf68, C3orf22, C7orf25, C8orf58, C8orf88, C9orf152, CACNA1B, CACNA1D, CAMK1D, CAMSAP2, CAMSAP3, CAMTA1, CAP1, CAPG, CAPN7, CAPZA1, CAPZB, CARD9, CARHSP1, CASK, CASP4, CASP8, CASP8AP2, CASZ1, CATSPERT, CBFA2T3, CBR3, CCDC122, CCDC137, CCDC148, CCDC150, CCDC167, CCDC34, CCDC43, CCDC47, CCDC59, CCDC93, CCDC9B, CCM2L, CCN1, CCNA2, CCNB3, CCNC, CCNG1, CCNH, CCNQ, CCP110, CCR1, CCT2, CCT6A, CCZ1, CCZ1B, CD47, CD8A, CD99, CD99L2, CDAN1, CDC25A, CDC34, CDC42BPB, CDC42SE1, CDC50A, CDH5, CDIP1, CDK18, CDK4, CDK5RAP3, CDK6, CDKN3, CDT1, CEL, CELSR1, CELSR3, CEMIP2, CENPC, CEP112, CEP250, CEP350, CEP70, CEP97, CERS6, CES4A, CFAP45, CFAP92, CFL1, CGGBP1, CHCHD5, CHCHD6, CHD4, CHERP, CHKB, CHM, CHML, CHMP5, CHRAC1, CHRM4, CHRNA10, CHRNB2, CHTF8, CIAO1, CIAO2B, CIB1, CIC, CISD2, CIT, CITED1, CKAP2L, CKAP5, CKB, CLASP1, CLASP2, CLASRP, CLCNKA, CLEC16A, CLEC7A, CLGN, CLIC1, CLIC2, CLPTM1L, CLTB, CLUL1, CMPK1, CMSS1, CNDP2, CNEP1R1, CNOT12, CNOT3, CNOT6, CNOT7, CNP, CNPY3, CNTLN, COA4, COA6, COG1, COG4, COG8, COL16A1, COL6A2, COMMD10, COMMD2, COPB2, COPZ2, COQ6, COX10, COX18, COX19, COX5B, COX6B1, CPD, CPSF2, CPSF6, CPT2, CRACR2B, CREB3L4, CRTC1, CRTC3, CRY2, CRYL1, CSF2RB, CSK, CSNK1A1, CSNK1D, CSNK1G3, CSPP1, CSRNP1, CST3, CTNND2, CTRL, CTSK, CUL4B, CUL7, CWF19L1, CXADR, CXCL12, CYBA, CYP20A1, CYP39A1, CYP4F12, CYRIB, CYSTM1, CYTH1, D2HGDH, DACT3, DARS1, DAXX, DCAF1, DCAF12, DCAF17, DCLRE1B, DCTN2, DCTN3, DCTN4, DCTN5, DCUN1D1, DCUN1D3, DDAH1, DDR1, DDX31, DDX51, DDX52, DEPDC4, DET1, DFFA, DHFR, DHODH, DHRS4L2, DHRSX, DHX16, DHX9, DIABLO, DICER1, DIRAS3, DIXDC1, DLX4, DNAAF3, DNAH11, DNAJC1, DNAJC13, DNAJC14, DNAJC16, DNAJC19, DNAJC2, DNAJC27, DNAJC5, DNTTIP2, DOC2A, DOCK5, DOK1, DOLK, DORIP1, DPY19L4, DRC1, DRG1, DSTYK, DTD1, DTX2, DTX3L, DVL3, DYNLL1, DYNLRB1, DYNLT4, DYRK3, DZANK1, EBAG9, ECEL1, ECHDC3, ECI2, EDARADD, EDC3, EDEM3, EDN1, EDN2, EEA1, EEF1A2, EEF1G, EEF2K, EFCAB14, EFEMP1, EFHC1, EGFL7, EGLN2, EHD2, EI24, EIF1, EIF1B, EIF2AK3, EIF3D, EIF3K, EIF5B, EIF6, ELF5, ELL, ELL2, ELMO2, ELOF1, ELOVL6, EMC4, EMC6, EMD, EML2, EML6, EMSY, EN2, ENDOD1, ENDOG, ENTR1, ENTREP3, EOGT, EP400, EPB41L5, EPC2, EPCAM, EPHA2, EPHX4, EPPK1, ERBIN, ERC1, ERCC2, ERCC5, ERCC6L, ERF, ERGIC2, ERI1, ERLIN1, ERVMER34-1, ESAM, ESR2, ESRP1, ESRRA, EVI5L, EVL, EXOC5, EXOC6B, EXOG, EXOSC6, EXT1, EYA4, FAABTP, FAHD1, FAM110A, FAM110B, FAM120AOS, FAM13A, FAM149B1, FAM161A, FAM167A, FAM221B, FAM241B, FAM24B, FAM47E, FAM53A, FAM76B, FAM78A, FAN1, FANCA, FANCI, FARSB, FASN, FASTKD2, FAU, FBLN1, FBXL13, FBXL20, FBXO10, FBXO3, FBXO32, FBXO41, FBXO42, FBXO44, FBXO45, FBXO5, FEM1A, FEM1C, FERMT1, FGF18, FHIP1B, FHIP2B, FHIT, FIBCD1, FIS1, FKBP14, FKBP1A, FKBP2, FKBP9, FKBPL, FLYWCH1, FMOD, FNBP1L, FNDC3B, FNTB, FOSB, FOXO3, FOXO3B, FOXP2, FPR3, FRA10AC1, FRY, FSIP2, FTCDNL1, FUBP1, FYRD1, FYTTD1, FZD3, FZD5, GABRQ, GADD45A, GAGE10, GALNT18, GALNT8, GAMT, GATAD2B, GATD1, GCA, GCH1, GCOM1, GCSH, GDI2, GDNF, GEMIN4, GEN1, GFM2, GFPT2, GGACT, GGT6, GID4, GIN1, GINS2, GLA, GLB1L2, GLE1, GLRA3, GMEB1, GMFB, GMIP, GNA13, GNA14, GNAO1, GNAQ, GNAS, GNG3, GNG4, GNG5, GNPDA2, GNPTG, GOLGA6L9, GOLGA8B, GOLGB1, GOPC, GP6, GPAM, GPATCH2, GPN1, GPN3, GPR108, GPR157, GPR160, GPR173, GPR176, GPR179, GPR19, GPR75, GPS2, GPX8, GRAMD1A, GRAMD1C, GRB7, GRHL1, GRK2, GRPEL2, GSPT1, GSS, GSTZ1, GTF2F1, GTF2H4, GTPBP1, GTPBP2, GUCD1, GUCY1A1, GUK1, GXYLT1, GZF1, H1-10, H1-3, HACD2, HACE1, HAGH, HAGHL, HARBI1, HASPIN, HAUS1, HBS1L, HCAR2, HCCS, HCFC1R1, HCN4, HDAC3, HDAC5, HDAC8, HEATR3, HEATR4, HEATR6, HEBP2, HELZ, HERC5, HERC6, HESX1, HEY1, HGSNAT, HIBCH, HIP1R, HJURP, HK2, HLA-B, HLA-DOB, HMG20A, HMGB3, HMMR, HMOX1, HNRNPA3, HNRNPL, HNRNPU, HNRNPUL1, HOOK2, HOXB7, HOXB9, HOXC6, HP1BP3, HPF1, HPGD, HPSE, HRH1, HSD17B6, HSPA1B, HSPA4L, HSPB1, HSPD1, HTATSF1, HTR1D, HYAL3, IARS2, ID2, IDH3G, IDUA, IER5L, IFFO1, IFNGR1, IFRD1, IFT122, IFT88, IGBP1, IGFALS, IGFN1, IGSF21, IGSF3, IKBKE, IKZF2, IL17D, IL17RA, IL17RB, IL17RC, IL4I1, IL4R, ILRUN, INCENP, INF2, ING3, INIP, INMT, INPP4A, INPP5E, INTS6L, IQSEC1, IQSEC2, IRAG1, IRF7, ISOC1, ITFG2, ITGA2, ITGA6, ITGB5, ITPK1, ITPR1, ITPRIP, JADE1, JMJD4, JPH1, JRKL, JUND, KANSL3, KAZALD1, KAZN, KBTBD6, KCNC4, KCNG3, KCNK2, KCNMA1, KCNN4, KCNQ1, KCNQ2, KCNRG, KCNS3, KCTD9, KDM1A, KDM3B, KDM5B, KEL, KIAA1143, KIAA1191, KIAA1958, KIF17, KIF22, KIF2A, KIF5C, KIFC2, KLF13, KLF3, KLHL3, KLHL35, KLHL38, KLHL42, KLHL5, KMT2D, KMT5B, KNL1, KNOP1, KPNA2, KRT15, KRT18, KRT24, KRT32, KRTCAP3, KXD1, L2HGDH, LAD1, LAMC1, LAMP1, LARGE1, LARP4, LARP6, LBX2, LCA5, LCA5L, LDHA, LDHD, LDLRAP1, LEF1, LENG1, LEO1, LEPROT, LETM1, LIMA1, LIMK2, LIN52, LIN54, LIN7B, LINS1, LMLN, LPP, LRFN1, LRFN5, LRIG1, LRIT3, LRP11, LRP1B, LRP6, LRPAP1, LRRC15, LRRC4, LRRC43, LRRC57, LRRC75B, LRRC8A, LRWD1, LSM8, LSR, LTBP4, LTBR, LTF, LUC7L3, LURAP1L, LYPD6B, LYPLA2, LYSET, MAD2L1BP, MAD2L2, MADD, MAEA, MAF, MAFG, MAGI1, MAGIX, MAMSTR, MAN1C1, MAP1S, MAP2K5, MAP3K20, MAP3K6, MAP4K2, MAPK12, MAPK3, MAPK4, MAPKAP1, MARCHF5, MARCHF6, MARCHF9, MARCKS, MARVELD1, MARVELD2, MARVELD3, MAST3, MBNL3, MCCC1, MCEE, MCIDAS, MCM7, MCOLN3, MDC1, MDH1B, MED1, MED12, MED13L, MED20, MED22, MED23, MEGF9, MESP1, MET, METTL14, METTL21A, METTL23, MFNG, MGA, MGAT1, MGAT3, MGST1, MICAL1, MICU1, MIDEAS, MIEN1, MIER2, MIER3, MINDY2, MINDY3, MINPP1, MIS12, MISFA, MKRN2OS, MLH3, MLXIPL, MMEL1, MMP25, MMRN1, MNAT1, MND1, MOB3B, MOB3C, MOGS, MORN3, MOV10, MPHOSPH9, MPLKIP, MPRIP, MRM3, MRPL14, MRPL16, MRPL17, MRPL19, MRPL21, MRPL24, MRPL32, MRPL39, MRPL50, MRPL54, MRPL58, MRPS18B, MSL3B, MSS51, MSX1, MTCL1, MTCP1, MTERF1, MTERF3, MTIF3, MUL1, MVB12A, MVB12B, MYLK2, MYLK4, MYO15B, MYO1B, MYO1D, MYOZ1, MYT1, MZT1, MZT2B, N4BP2L1, NAA16, NAA38, NACAD, NAGK, NAGPA, NALF1, NBPF3, NBR1, NCALD, NCAPG2, NCAPH, NDEL1, NDOR1, NDUFAF7, NDUFB1, NDUFV1, NDUFV3, NEBL, NEDD1, NEDD4L, NEIL3, NEK10, NEK3, NEK9, NEMP2, NEURL1B, NEURL4, NFE2L2, NFKB2, NFKBIE, NFKBIL1, NHERF2, NHLRC2, NHP2, NIBAN3, NIPAL3, NISCH, NKAPD1, NKD1, NKIRAS1, NLGN2, NME6, NOAZFP, NOL3, NOL8, NOLC1, NOP58, NOP9, NOSIP, NOTCH3, NOTCH4, NOXRED1, NPAT, NPEPPS, NPHP4, NPIPB5, NPIPB9, NPL, NR2F6, NR3C1, NR3C2, NRAS, NRN1L, NRXN2, NSF, NSMCE1, NSUN4, NT5C, NT5M, NTAN1, NTMT1, NTRK3, NUCB1, NUDT1, NUDT14, NUDT21, NUDT3, NUDT7, NUMA1, NUMB, NUMBL, NUP210, NUP210L, NUPR1, NUS1, NUTF2, NUTM2A, NXT1, OAF, OBSCN, OBSL1, ODC1, OGFOD1, OGFOD3, OGFRL1, OGG1, OLIG1, OMA1, ORC2, ORC4, ORC6, ORMDL2, OS9, OSBPL11, OSBPL7, OSBPL8, OSBPL9, OST4, OSTF1, OTUD4, OTUD7A, OXSR1, P2RY1, P4HA1, PA2G4, PABIR2, PACSIN1, PAGR1, PAIP2B, PAK2, PALB2, PALMD, PAQR6, PARD3, PARD6B, PARP12, PARP3, PARP4, PARP8, PARVB, PCDH10, PCDHGA4, PCDHGA7, PCGF6, PCM1, PDCD2, PDCD2L, PDE12, PDE2A, PDE7A, PDE8A, PDE9A, PDGFC, PDGFD, PDHX, PDIA3, PDIA4, PDK1, PDS5A, PEBP1, PELI3, PEX10, PGAP1, PGBD4, PGM2, PGM3, PGPEP1, PGR, PGRMC1, PHB1, PHF10, PHF20L1, PHF6, PHLDB3, PHLPP2, PI4K2A, PIAS2, PIGN, PIGS, PILRB, PIM1, PIMREG, PIP4K2B, PISD, PITPNA, PITPNC1, PITPNM2, PKIG, PKNOX1, PLA2G4C, PLA2G5, PLCG1, PLEKHG1, PLEKHG3, PLEKHG6, PLK2, PLPP1, PLXDC2, PLXNB3, PMM1, PMP22, PMS2, PNPLA4, PNPLA6, POC1A, POGZ, POLA2, POLB, POLD1, POLD4, POLL, POLN, POLR3B, POM121C, POU2AF3, POU2F3, POU5F1B, PPARA, PPFIA1, PPFIBP2, PPIL1, PPIL4, PPIP5K1, PPM1H, PPP1R12A, PPP1R13L, PPP1R14D, PPP1R7, PPP2R3B, PPP2R3C, PPP3R1, PPP6R3, PPRC1, PPT2, PRAG1, PRDM11, PRDM5, PRDX1, PRDX3, PRDX5, PREPL, PREX1, PRKAA2, PRKAB1, PRKCI, PRKCSH, PRKG1, PRKG2, PRMT6, PRPF18, PRR14L, PRR22, PRR36, PRRG2, PRXL2B, PSMA3, PSMB10, PSMB2, PSMC3, PSMD13, PSMD8, PSMG1, PSMG3, PSMG4, PSORS1C1, PSPC1, PSRC1, PSTK, PTER, PTGFRN, PTGS1, PTP4A2, PTP4A3, PTPN14, PTPN2, PUSL1, PWP2, PXMP2, PYGL, QRSL1, QSOX2, RAB10, RAB11A, RAB11FIP4, RAB24, RAB25, RAB26, RAB3IP, RAB40C, RAB43, RAB7A, RAB8B, RACGAP1, RAD54B, RADX, RAG1, RAI14, RALBP1, RALGAPA2, RALGAPB, RALGPS2, RANBP6, RANGRF, RAPH1, RARRES1, RASA2, RASEF, RASGEF1C, RASSF4, RASSF8, RBBP5, RBBP7, RBBP8NL, RBCK1, RBM14, RBM17, RBM23, RBM24, RBM27, RBM33, RBM5, RBM6, RBMX2, RCC1, RCC1L, RCOR1, RDH14, RDM1, RECQL, REEP2, REEP3, RELL2, REM2, REXO1, REXO2, RFC3, RFPL2, RGS19, RGS9BP, RHBG, RHOB, RHOC, RHOT2, RHOU, RIC8A, RILPL2, RIN2, RING1, RINL, RIOK3, RIOX1, RITA1, RMC1, RMND1, RNASEH2C, RND3, RNF112, RNF121, RNF13, RNF139, RNF146, RNF19A, RNF216, RNF25, RNF26, RNF4, RNF5, RNGTT, RNPS1, ROCK1, RP2, RPE, RPL10, RPL10A, RPP40, RPS15, RPS19, RPS23, RPS29, RPS5, RPS6KA1, RRAGC, RRAGD, RRM1, RRP1, RRP36, RSBN1, RSPH1, RSPH3, RTL10, RTL5, RTN1, RTN4, RTN4RL1, RTN4RL2, RUFY1, RYR1, S100P, S1PR3, SAMD15, SAMD4A, SANBR, SAP30L, SARNP, SASH1, SBSN, SCAI, SCAMP3, SCCPDH, SCML1, SCN1A, SCN9A, SCNN1B, SCO2, SCP2, SCRN3, SEC11A, SEC16A, SEC23B, SEC61G, SEC62, SECISBP2, SEH1L, SELENBP1, SELENOF, SEMA6C, SEMA6D, SENP2, SEPTIN12, SEPTIN3, SERAC1, SERHL2, SERINC1, SERP1, SETD1A, SETD2, SETD7, SETDB1, SFT2D1, SGF29, SGK2, SGTB, SH3BGRL, SH3BP1, SH3GLB1, SH3RF1, SH3TC2, SHCBP1, SHF, SHISA4, SHISA5, SHMT1, SHOX2, SIPA1L1, SIRT5, SIX2, SKAP2, SKI, SLAIN2, SLC10A7, SLC12A8, SLC13A3, SLC15A2, SLC15A4, SLC16A10, SLC16A9, SLC19A2, SLC1A3, SLC1A6, SLC25A22, SLC25A37, SLC25A51, SLC25A6, SLC29A4, SLC30A1, SLC30A7, SLC35A1, SLC35A2, SLC35B3, SLC35D2, SLC35D4, SLC35E2B, SLC37A3, SLC38A5, SLC38A6, SLC38A9, SLC39A1, SLC39A11, SLC39A13, SLC44A3, SLC46A3, SLC4A1, SLC4A1AP, SLC4A8, SLC61A1, SLC6A2, SLC6A6, SLC71A1, SLC7A6, SLC8A1, SLC9A1, SLC9D1, SLCO4A1, SLCO5A1, SLF2, SLK, SLMAP, SLU7, SMAD6, SMARCA4, SMARCA5, SMARCB1, SMARCD2, SMC3, SMC6, SMDT1, SMG1, SMIM1, SMIM10L2A, SMIM10L2B, SMIM12, SMIM30, SMPD2, SNAP23, SNAPIN, SNIP1, SNRPG, SNX16, SORBS1, SORBS3, SORL1, SOWAHD, SOX15, SOX18, SOX9, SP4, SP5, SPA17, SPACA6, SPAG16, SPAG5, SPAG7, SPAST, SPATA20, SPATA24, SPATS2, SPDEF, SPECC1L, SPEN, SPICE1, SPINK8, SPMIP4, SPOPL, SPPL2A, SPRED2, SPRED3, SPRING1, SPRY1, SPRY4, SPSB4, SPTSSB, SRD5A2, SREBF2, SRGAP1, SRGAP3, SRP54, SRPX, SRRM5, SRSF1, SRSF8, SSBP1, SSX2IP, ST6GAL1, ST6GAL2, ST6GALNAC2, ST6GALNAC4, STAB2, STAG1, STAMBP, STARD7, STAT5B, STAU1, STIM1, STIM2, STK17A, STK26, STK3, STK32C, STK39, STOX1, STPG4, STRIP1, STX18, STX6, STXBP5L, STYX, SUCLA2, SUN1, SWAP70, SWI5, SYBU, SYCP2L, SYDE1, SYK, SYNGR1, SYTL2, SYTL5, SZRD1, TAB1, TAB2, TADA2B, TAF9, TANC2, TARDBP, TAS1R3, TAS2R10, TAS2R19, TAS2R3, TAS2R31, TAS2R5, TASOR, TATDN2, TBC1D13, TBC1D15, TBC1D16, TBC1D31, TBC1D5, TBC1D8, TBC1D9, TBCC, TBCCD1, TBL1XR1, TBX19, TBX2, TDRP, TEC, TEDC2, TEFM, TENM2, TENM3, TENT2, TEX9, TFAM, TGFB1, TGFBR2, THG1L, THOP1, THRAP3, THSD4, THUMPD1, THUMPD2, THYN1, TIAM1, TIMCC, TIMM23, TIMM50, TIMM8B, TINF2, TIRAP, TJP1, TLK1, TM4SF1, TM9SF3, TMC1, TMC5, TMC6, TMC7, TMED10, TMEM102, TMEM107, TMEM108, TMEM120B, TMEM128, TMEM132A, TMEM132B, TMEM135, TMEM147, TMEM14A, TMEM14C, TMEM160, TMEM167A, TMEM175, TMEM177, TMEM183A, TMEM184A, TMEM184C, TMEM204, TMEM209, TMEM229B, TMEM237, TMEM243, TMEM33, TMEM40, TMEM60, TMEM69, TMEM70, TMEM79, TMEM81, TMPRSS13, TMPRSS2, TMTC3, TMTC4, TNFAIP2, TNFRSF10A, TNFRSF21, TNKS2, TNNC1, TNPO1, TNPO3, TOMM70, TOP2B, TOP3A, TOPORS, TOR4A, TP53I3, TP73, TPD52L1, TPM3, TRA2B, TRABD, TRAFD1, TRAM2, TRAP1, TRAPPC2B, TRAPPC5, TRAPPC6B, TRAPPC9, TRIM14, TRIM17, TRIM22, TRIM33, TRIM45, TRIM46, TRIM59, TRIM68, TRIP6, TRMT10B, TRMT10C, TRMT2B, TRNAU1AP, TRPT1, TRPV4, TSC2, TSC22D1, TSFM, TSG101, TSLIG3A, TSPAN12, TSPAN18, TSPAN5, TTBK1, TTC23, TTC32, TTC39B, TTC4, TTI2, TTLL1, TTLL5, TTYH3, TUB, TUBA1B, TUBA4A, TUBB, TUBB2A, TUBG2, TUBGCP6, TUSC1, TXN2, TYSND1, UBAC2, UBE2B, UBE2D2, UBE2M, UBE2R2, UBE2Z, UBE3C, UBIAD1, UBL7, UBN2, UBP1, UBXN2A, UBXN7, UCKL1, UEVLD, UGCG, UGT2B17, UHRF2, ULBP2, UMODL1, UNC119B, UPF1, UQCR10, UQCR11, URM1, USP35, USP54, USP6, USP7, USPL1, UVSSA, VAMP4, VAPB, VASH2, VASP, VAT1, VAV2, VAX2, VCF2, VDAC1, VMO1, VN1R1, VPS13A, VPS18, VPS28, VPS29, VPS33A, VPS35, VPS35L, VPS4B, VPS53, VSIG2, VTI1A, VWA5B2, VWCE, WASF1, WDR1, WDR12, WDR41, WDR53, WDR54, WDR62, WDR76, WDR82, WDR97, WLS, WNT3A, XPA, XRN2, XYLT2, YAF2, YBEY, YIF1A, YKT6, YOD1, ZBED1, ZBED8L, ZBTB11, ZBTB33, ZBTB38, ZBTB39, ZBTB7C, ZC3H6, ZCCHC10, ZDHHC17, ZDHHC21, ZDHHC22, ZDHHC5, ZFAND3, ZFP30, ZFP36, ZFP36L1, ZFP41, ZFPL1, ZFR, ZFYVE19, ZFYVE21, ZG16B, ZMYM1, ZMYM4, ZMYM6, ZMYND11, ZNF134, ZNF141, ZNF155, ZNF213, ZNF25, ZNF263, ZNF320, ZNF326, ZNF335, ZNF354A, ZNF367, ZNF37A, ZNF419, ZNF420, ZNF430, ZNF433, ZNF441, ZNF442, ZNF444, ZNF454, ZNF462, ZNF48, ZNF487, ZNF491, ZNF493, ZNF511, ZNF534, ZNF549, ZNF554, ZNF566, ZNF569, ZNF580, ZNF585B, ZNF589, ZNF596, ZNF619, ZNF665, ZNF678, ZNF688, ZNF7, ZNF707, ZNF708, ZNF71, ZNF711, ZNF747, ZNF766, ZNF770, ZNF789, ZNF79, ZNF793, ZNF805, ZNF841, ZNF843, ZNF845, ZNG1F, ZSCAN20, ZSCAN25, ZSWIM3, ZSWIM6, ZWILCH, ZWINT, ZXDA, ZYG11A, ZYG11B
Column: 44321_2024_88_MOESM7_ESM.xlsx-Sheet1-Unnamed_3

Genes (2037): AAMDC, AAMP, AASDHPPT, ABCA10, ABCB9, ABCC1, ABCF3, ABHD13, ABHD14B, ABHD6, ABI1, ABI3, ABI3BP, ABL1, ABTB1, ACE, ACER1, ACIN1, ACKR3, ACOT13, ACOT6, ACRBP, ACSF3, ACSL3, ACSM3, ACTG1, ACTL6A, ACTR3, ACTRT3, ADAM11, ADAM20, ADAM32, ADAM9, ADAMTS13, ADAMTS3, ADAR, ADARB1, ADCY4, ADCY7, ADCY9, ADIRF, ADPRS, AFF1, AGAP4, AGFG1, AGO4, AGPAT1, AHR, AIFM3, AIP, AKAP13, AKAP6, AKIRIN1, AKT1, AKTIP, ALAD, ALCAM, ALDH18A1, ALDH1A1, ALDH3A2, ALDH3B2, ALDH8A1, ALDOC, ALG9, ALKBH1, ALX4, AMBRA1, AMER2, AMIGO1, AMN1, AMPH, AMY2B, ANK1, ANK2, ANKHD1, ANKRA2, ANKRD13D, ANKRD17, ANKRD30B, ANKRD33B, ANKRD45, ANKRD53, ANO1, ANP32A, ANP32B, ANXA9, AP1B1, AP1M2, AP1S2, AP3B2, AP3M1, AP3S2, AP4M1, APBA2, APC2, APCDD1, APEX2, APLN, APRT, AQP9, ARF4, ARFGEF1, ARG2, ARHGAP11A, ARHGAP19, ARHGAP26, ARHGAP32, ARHGAP4, ARHGAP5, ARHGAP6, ARHGEF11, ARHGEF2, ARHGEF35, ARHGEF37, ARHGEF6, ARIH2, ARK2C, ARL3, ARL4C, ARL5A, ARL6IP6, ARMC12, ARMCX4, ARPC4, ARPC5L, ARPP19, ARPP21, ARSG, ARV1, ARX, ASAH2B, ASCL2, ASL, ASNSD1, ASPHD2, ASPRV1, ASPSCR1, ASZ1, ATE1, ATF4, ATF6, ATG16L1, ATG4B, ATP11A, ATP13A5, ATP23, ATP5F1C, ATP5MC1, ATP5MC3, ATP5MK, ATP5PB, ATP6V0A4, ATP6V1F, ATRIP, ATXN2L, ATXN7L2, ATXN7L3B, AUP1, AUTS2, AVIL, AXIN1, B2M, B3GNT7, B4GALT2, B4GAT1, B9D2, BABAM2, BACH1, BAG3, BAG4, BAG6, BAHD1, BAIAP2L1, BAIAP2L2, BBIP1, BBS5, BCAR1, BCKDK, BCL10, BCL2L14, BCL7C, BCO1, BEND5, BEND6, BEX2, BLM, BLOC1S2, BLTP2, BMAL2, BMP6, BMS1, BNIP3, BORCS6, BPNT1, BRIX1, BRK1, BSG, BST1, BTAF1, BTBD3, BTC, BTG1, BTNL9, BZW2, C11orf68, C11orf71, C12orf60, C17orf67, C17orf75, C18orf21, C19orf33, C1D, C1GALT1C1, C1QBP, C1QL1, C1QTNF3, C1orf52, C1orf53, C1orf56, C2CD4D, C2orf76, C2orf81, C2orf92, C5orf22, C5orf34, C6orf120, C6orf47, C6orf52, C8G, CA10, CAAP1, CABLES1, CACNG1, CACTIN, CACYBP, CALB2, CALD1, CALM2, CALR, CALU, CAMK1, CAMK2D, CAMKK1, CAMKV, CANT1, CAPN8, CARD19, CARD6, CATSPER3, CATSPERE, CAV1, CBFB, CBS, CBX4, CBX5, CBX6, CBX7, CC2D2B, CCDC102A, CCDC116, CCDC126, CCDC171, CCDC174, CCDC22, CCDC69, CCDC81, CCDC88B, CCDC9, CCER2, CCM2, CCNB1IP1, CCNI, CCNL2, CCR3, CCR7, CCSER1, CCT5, CD163L1, CD226, CD2BP2, CD36, CD46, CD55, CDC23, CDC25C, CDC27, CDC42EP4, CDH10, CDH11, CDH2, CDH26, CDHR1, CDHR2, CDHR3, CDK1, CDK11B, CDK12, CDK5RAP1, CDK9, CDKL1, CDKL2, CDKL5, CDNF, CDR2, CDS1, CEACAM19, CEACAM6, CEACAM7, CEBPG, CEMP1, CENPA, CENPT, CEP135, CEP152, CEP41, CEP57, CEP72, CEP85, CEP85L, CEP89, CEPT1, CERS1, CERS2, CES2, CFAP141, CFAP20DC, CFAP44, CFAP47, CFAP54, CFAP68, CHAC1, CHAF1B, CHAMP1, CHD7, CHFR, CHMP4C, CHMP6, CHN2, CHST11, CHST12, CHST6, CHST7, CIAO2A, CIB3, CILP2, CITED2, CKAP2, CKS2, CLBA1, CLCA2, CLCN5, CLEC4F, CLIP2, CLMN, CLN3, CLN8, CLTCL1, CMAS, CMBL, CMTM7, CNDP1, CNIH2, CNKSR3, CNOT1, CNOT6L, CNTFR, COBL, COG7, COIL, COL13A1, COL14A1, COL28A1, COL5A1, COL6A1, COLGALT2, COMMD7, COPA, COPB1, COPRS, COPS4, COQ10B, COQ4, COQ7, CORO2A, CORO6, CORO7, COX8A, CPAP, CPE, CPEB3, CPNE7, CPVL, CPXM2, CRABP1, CRADD, CREB1, CREB3, CREB3L1, CREB5, CREM, CRLF1, CROT, CRPPA, CRY1, CRYBB3, CSGALNACT1, CSNK2A1, CSPG5, CSRP2, CSTF2, CTNNBL1, CTTN, CUEDC1, CUTA, CWC22, CWC25, CXCL14, CXCR4, CYB561D2, CYB5R1, CYB5R4, CYB5R5, CYBC1, CYP1A1, CYP26A1, CYP2C9, CYP2E1, CYREN, CYTH2, DAD1, DALRD3, DBNL, DBP, DCAF11, DCAF4, DCAKD, DCDC2, DCHS1, DCST2, DCTPP1, DDAH2, DDC, DDIAS, DDIT4L, DDOST, DDRGK1, DDX20, DDX24, DEAF1, DECR2, DENND1A, DENND1B, DEPDC7, DGKQ, DHCR24, DHFR2, DHRS4, DHRS9, DHX30, DIAPH3, DIO1, DIP2B, DISP2, DKC1, DLG1, DLGAP4, DMAC2, DMD, DMPK, DMTN, DNAH7, DNAI1, DNAJB11, DNAJB14, DNAJB9, DNAJC12, DNAJC18, DNAJC21, DNAJC25, DNAJC28, DNAJC3, DNAJC7, DNMT3B, DNPEP, DOCK11, DOK5, DOK6, DOK7, DONSON, DPCD, DPF3, DPH7, DPP7, DPP8, DPP9, DPYSL2, DRAM2, DROSHA, DSG2, DSN1, DTD2, DTL, DUSP28, DUSP6, DUSP8, DUSP9, DUT, DXO, DYNC1I1, DYNLL2, DZIP1, E2F6, EAF1, EBF4, ECD, ECT2, EDEM1, EDRF1, EEF1AKMT1, EEF1E1, EFNA4, EFNA5, EHD1, EHMT1, EID1, EID2B, EIF2B4, EIF2S1, EIF3G, EIF4G2, EIF5A2, ELOVL1, ELP2, ELP4, EMC3, EMC8, EME1, EML1, EMP2, ENAH, ENC1, ENDOU, ENPP4, ENTPD3, ENTREP1, EOLA1, EP300, EPHA3, EPHB2, EPHB4, ERAP1, ERI3, ERICH1, ERICH2, ETF1, ETV7, EVA1B, EVI5, EWSR1, EXOC4, EXTL1, EXTL3, EZH2, FA2H, FAAP20, FADD, FAM107B, FAM111A, FAM131A, FAM135B, FAM13C, FAM151B, FAM162A, FAM171A1, FAM178B, FAM199X, FAM204A, FAM209B, FAM217B, FAM220A, FAM227B, FAM228B, FAM43A, FANCL, FAR2, FARS2, FASTKD1, FASTKD5, FAT3, FBLN5, FBXL3, FBXO2, FBXO27, FBXO43, FBXO6, FBXW10, FCGRT, FCMR, FDX2, FECH, FER, FFAR2, FGF1, FGF11, FGF13, FGF17, FGFR1, FHOD3, FIGNL1, FIP1L1, FITM1, FIZ1, FKBP3, FKBP4, FKBP8, FLCN, FLYWCH2, FMO1, FMO5, FN3KRP, FNDC1, FNDC10, FNDC11, FOXD2, FOXJ3, FOXK1, FOXM1, FOXN1, FOXN3, FOXP3, FOXR1, FPGS, FRAT1, FRMD4A, FRMD5, FRMD8, FRS2, FSCN1, FSD1L, FSTL4, FUT9, FXN, FXR1, FXYD5, FYCO1, FYN, FZD8, G2E3, G3BP2, GABARAPL2, GABRB3, GADD45B, GALNT1, GAREM1, GARIN1A, GARIN1B, GARIN5A, GAS2, GASK1B, GATA3, GATA4, GATB, GATC, GBE1, GBP3, GCC2, GCNT1, GCNT4, GDF5, GEMIN2, GFI1, GFM1, GFRA3, GGCT, GGH, GGNBP2, GHDC, GHR, GID8, GIGYF1, GIGYF2, GINM1, GLCCI1, GLRX2, GNL1, GNRH1, GOLGA8N, GOLIM4, GORASP1, GOT1, GPATCH4, GPC5, GPR107, GPR137B, GPR143, GPR39, GPR63, GPRC5C, GPX2, GPX4, GRAMD2B, GRID2IP, GRIK1, GRK5, GRN, GSK3A, GSTP1, GUCY1A2, H2AC11, H2AZ2, H3C4, H6PD, HAP1, HAS3, HAUS4, HAUS5, HAUS6, HCLS1, HCN3, HDDC3, HDGFL2, HDGFL3, HECA, HECTD2, HECW2, HELB, HELZ2, HENMT1, HES6, HEXIM1, HGH1, HHIPL2, HIF1A, HIGD1A, HIP1, HIPK2, HLA-DRB5, HMG20B, HMGCS2, HMGN5, HNRNPA2B1, HOXB4, HOXC4, HOXC8, HOXD3, HPCAL4, HPS3, HPS6, HRAS, HS3ST3A1, HSD17B12, HSD3B7, HSF1, HSP90AB1, HSPA2, HSPA6, HYDIN, HYPK, ICA1, ICAM3, ICOSLG, ID4, IDE, IDI1, IDNK, IFI30, IFI44, IFIT3, IFT46, IGFBP5, IGIP, IGSF22, IGSF9, IL17RE, IL6R, ILDR1, ILK, IMMP2L, IMPA2, IMPACT, ING2, INPP5A, INPP5J, INSIG2, INSR, INTS10, INTS12, INTS4, INTS5, INTS8, IPMK, IPO7, IPO9, IQCH, IQCN, ISOC2, ISY1, ITGA10, ITGB1, ITGB1BP1, ITGB1BP2, ITGB3BP, ITGB8, ITIH6, IVNS1ABP, JADE2, JADE3, JKAMP, JMJD1C, JMJD8, JUNB, KALRN, KANK2, KANSL1L, KANSL2, KAT2A, KAT7, KCNIP2, KCNIP3, KCNMB3, KCTD12, KCTD17, KCTD18, KCTD21, KDF1, KDM2A, KDM3A, KDM4C, KHNYN, KIAA0319, KIAA0586, KIF13B, KIF16B, KIF2C, KIT, KL, KLF15, KLF9, KLHDC2, KLHL2, KLHL22, KLHL25, KLHL26, KLHL28, KLHL41, KPNA3, KPNA4, KPNA7, KPNB1, KRABD2, KRABD3, KRABD5, KRT1, KRT4, KRTAP5-9, KRTCAP2, KYNU, L3MBTL2, LACC1, LACTB, LAMA3, LAMTOR5, LARP1, LARP4B, LBR, LCMT1, LCOR, LCORL, LDAF1, LEKR1, LENG9, LETM2, LFNG, LGALS8, LGALSL, LIG3, LIME1, LIMS1, LIPA, LIPT1, LIPT2, LITAF, LLGL2, LLPH, LMBRD1, LMTK1, LMTK3, LMX1B, LPIN2, LPXN, LRAT, LRATD1, LRCH4, LRG1, LRP2BP, LRRC1, LRRC28, LRRC31, LRRC39, LRRC41, LRRC42, LRRC47, LRRC7, LRRC70, LRRC74B, LRRC8C, LRRIQ4, LRTOMT, LSG1, LSM14B, LSM2, LSM3, LSM6, LY6G5B, LYAR, LYPD1, LYPD3, LYRM9, LYSMD2, LYZ, LZTS1, MAFF, MAGEH1, MAGI3, MALRD1, MALSU1, MAMLD1, MANEA, MAP10, MAP1A, MAP1LC3B, MAP2K6, MAP3K10, MAP3K15, MAP3K2, MAP3K5, MAP6, MAP6D1, MAP7D2, MAPDA, MAPK13, MARCHF2, MARCHF3, MARCHF8, MARCKSL1, MAST4, MAT2A, MATK, MATN2, MAZ, MB, MBD3, MBIP, MBNL1, MBOAT7, MBTD1, MCFD2, MCM2, MCM3, MCM6, MCM9, MCOLN1, MCRIP1, MCUR1, MDP1, MED19, MED24, MED25, MED28, MED4, MED8, MEIS2, METRN, METTL18, METTL22, METTL4, METTL6, MEX3D, MFHAS1, MFSD2A, MGAT2, MGME1, MGP, MGRN1, MGST3, MIA2, MICALL2, MICU2, MIF4GD, MITD1, MKLN1, MLLT10, MLX, MLXIP, MMD, MMP16, MMP21, MMS19, MNMIP1, MNT, MOB1A, MOB2, MOCOS, MOK, MON2, MOSMO, MOSPD2, MPC2, MPIG6B, MPP4, MR1, MRFAP1, MRI1, MRNIP, MRPL23, MRPL35, MRPL37, MRPL46, MRPL53, MRPL55, MRPS12, MRPS15, MRPS17, MRPS21, MRPS25, MRPS33, MSL3, MST1R, MSTN, MT1F, MT2A, MTA2, MTAP, MTARC1, MTDH, MTERF2, MTF2, MTFR1, MTMR14, MTMR9, MTO1, MTOR, MTPAP, MTREX, MTURN, MTX3, MUC19, MUC3A, MUC6, MUTYH, MVD, MXD1, MYADM, MYCL, MYG1, MYH14, MYH3, MYL6, MYO15A, MYO5C, MYRF, NAF1, NAPB, NARF, NARS1, NAT9, NAXD, NCAM2, NCKAP5, NCOA4, NCR3LG1, NDFIP1, NDRG3, NDRG4, NDST1, NDST2, NDUFAF4, NDUFAF8, NDUFS2, NDUFS5, NDUFS7, NECAP1, NECTIN2, NEDD4, NELFA, NEMP1, NEXMIF, NFATC1, NFATC4, NFIC, NFYB, NHSL1, NHSL2, NIBAN1, NIP7, NIPBL, NIPSNAP2, NIPSNAP3A, NIT2, NKX3-2, NLRP3, NMB, NME3, NME7, NMNAT1, NMRAL1, NOL10, NOL4, NOP56, NOSTRIN, NPAS2, NPDC1, NPEPL1, NPFF, NPIPB3, NPLOC4, NPRL2, NR2F2, NRBP2, NRIP3, NRK, NRM, NRSN2, NSD1, NSDHL, NSL1, NT5C2, NT5DC2, NUBPL, NUCB2, NUCKS1, NUCLEOLIN, NUDT15, NUDT19, NUDT2, NUF2, NUP133, NUP188, NUP42, NUP98, NUTM2D, NXF1, NXPE3, OAS2, OAZ1, OCLN, OGT, OLA1, OLFM2, OLFML2B, OLR1, OPA1, OPTN, OR13C5, OR1L8, ORAI1, OSBPL1A, OSGIN1, OTUD1, OXNAD1, P2RX2, PABPN1L, PACS1, PAIP1, PAK1, PAK1IP1, PALM2AKAP2, PALM3, PAN2, PANK2, PANK3, PANX1, PANX2, PAQR4, PAQR7, PARP2, PARP9, PASK, PATJ, PATL1, PBK, PBX2, PCBD1, PCBD2, PCDH17, PCDHA6, PCDHB15, PCDHB2, PCDHB9, PCNT, PCNX4, PCSK4, PCSK7, PCSK9, PDAP1, PDCD7, PDCL3, PDE10A, PDE3B, PDE6G, PDGFA, PDLIM1, PDLIM5, PDP1, PDSS2, PDXDC1, PEA15, PECR, PEG10, PEG3, PES1, PEX14, PEX3, PFKM, PFN1, PFN4, PGAP2, PGAP3, PGLYRP2, PHACTR1, PHB2, PHC1, PHEX, PHF1, PHF2, PHF8, PHKA2, PHLDA2, PIEZO2, PIGBOS1, PIGT, PIGW, PIK3IP1, PIM2, PIN1, PINX1, PIP4K2C, PKD1L1, PKD1L2, PKIA, PKP2, PKP4, PLA2G2A, PLA2G4F, PLAAT1, PLAAT2, PLAC1, PLB1, PLCB1, PLCD4, PLCH1, PLCXD1, PLD1, PLD2, PLEK, PLEKHD1, PLEKHF2, PLEKHG7, PLEKHM2, PLEKHN1, PLEKHS1, PLK4, PLLP, PLXNA3, PLXNA4, PML, PMPCA, PMS2, PNISR, PNPO, POFUT2, POFUT4, POGLUT2, POGLUT3, POLA1, POLD2, POLE2, POLE3, POLK, POLR1F, POLR1G, POLR2D, POLR2I, POLR3C, POLR3E, POLR3K, POMGNT1, POMT1, POMT2, POP7, POPDC2, POTEE, POU2F1, PPA1, PPARG, PPAT, PPEF1, PPIC, PPM1F, PPM1J, PPP1CB, PPP1R15A, PPP1R36, PPP1R37, PPP1R3D, PPP1R8, PPP2CA, PPP2R1B, PPP2R2A, PPP3CA, PPP3CB, PPP4R3A, PPP4R4, PPP6R1, PPTC7, PRCP, PRDM10, PRDM15, PRELID1, PRELID3A, PRICKLE1, PRICKLE2, PRKAA1, PRKACA, PRKAR2B, PRKCH, PRMT1, PROM1, PROSER2, PROSER3, PRPF3, PRPF38B, PRPF6, PRPF8, PRPS1, PRR14, PRR16, PRR7, PRRC2C, PRRG1, PRSS23, PSD, PSD3, PSENEN, PSMB7, PSMB9, PSTPIP2, PTAR1, PTCD3, PTCHD1, PTEN, PTGES2, PTH2R, PTMA, PTOV1, PTPDC1, PTPN1, PTPN18, PTPN9, PTPRG, PTPRJ, PTPRM, PTPRQ, PTRH1, PTTG1, PUS3, PVALB, PWWP2B, PYCARD, PYCR3, PYGM, QRICH1, QSOX1, R3HDM2, RAB12, RAB23, RAB27B, RAB2B, RAB30, RAB32, RAB3IL1, RAB40B, RAB9B, RABEPK, RABGGTA, RABGGTB, RABL2B, RABL6, RAD23A, RAD50, RAF1, RALGAPA1, RANBP1, RANBP17, RANBP2, RANGAP1, RAP2A, RASSF3, RBBP4, RBBP8, RBBP9, RBKS, RBL1, RBM11, RBM19, RBM26, RBM43, RBMX, RBMXL1, RBP5, RBPJ, RBSN, RC3H2, RCHY1, RCN2, RCOR3, RDH13, REC8, RECQL5, RERE, RESF1, RFLNB, RFT1, RFX1, RFX3, RGPD4, RGS2, RGS6, RHCE, RHO, RHOBTB1, RHOH, RHOT1, RHPN1, RIC1, RIMOC1, RIMS3, RIOK1, RIOK2, RIPOR1, RLF, RMP64, RNASEH2B, RNASEL, RNASET2, RNF10, RNF123, RNF141, RNF150, RNF181, RNF2, RNF207, RNF217, RNF38, RNLS, ROCK2, ROMO1, ROR2, RP1L1, RP9, RPGRIP1L, RPL19, RPL23A, RPL27, RPL29, RPL30, RPL37, RPL41, RPL7A, RPL7L1, RPN2, RPP14, RPS2, RPS27A, RPS4X, RPS6KA2, RPS6KA6, RPS6KB1, RRP15, RSL1D1, RSU1, RTEL1, RUNX1T1, RUSC1, RUSF1, RWDD3, S100A1, S100A10, S100A13, SACM1L, SAG, SAP25, SAP30, SAR1B, SART1, SAXO2, SBDS, SBF2, SBNO1, SBNO2, SCAMP2, SCAND1, SCAP, SCAPER, SCARA3, SCARB2, SCART1, SCLT1, SCMH1, SCN11A, SCN2A, SCN8A, SCOC, SCRIB, SDHAF4, SDK2, SEC13, SEC23A, SEC23IP, SEC24A, SELENOP, SELENOW, SELPLG, SEMA4A, SEMA4F, SENP8, SEPTIN1, SEPTIN11, SERGEF, SERPINB5, SERPINI2, SERTAD1, SERTAD2, SESTD1, SET, SETD6, SEZ6L2, SF3A3, SFSWAP, SFT2D3, SFTPD, SFXN4, SGK1, SGSM3, SGTA, SH2B3, SH2D4A, SH2D5, SH3D19, SHANK2, SHFL, SHH, SHMT2, SIAE, SIDT1, SIGLEC15, SIN3B, SINHCAF, SLC10A5, SLC12A2, SLC12A3, SLC16A14, SLC16A3, SLC17A4, SLC18B1, SLC1A1, SLC20A1, SLC22A1, SLC22A15, SLC22A31, SLC23A2, SLC25A10, SLC25A36, SLC25A40, SLC25A41, SLC25A43, SLC26A6, SLC27A5, SLC30A5, SLC30A9, SLC33A2, SLC34A3, SLC35F2, SLC35F5, SLC38A1, SLC38A2, SLC38A7, SLC39A10, SLC39A4, SLC41A3, SLC45A3, SLC48A1, SLC4A11, SLC51A, SLC6A17, SLC75A1, SLC8A3, SLC9A2, SLC9A4, SLC9C1, SLFNL1, SLIT2, SLIT3, SMAD1, SMAGP, SMC1B, SMC2, SMCHD1, SMCR8, SMIM3, SMIM45, SMPD4, SMPDL3B, SNAI1, SNAPC1, SNAPC4, SNAPC5, SNCG, SNPH, SNRK, SNRNP200, SNRNP35, SNRNP48, SNRNP70, SNRPF, SNX10, SNX13, SNX17, SNX18, SNX21, SNX3, SOCS1, SOCS3, SOCS5, SOCS6, SON, SOS2, SOWAHA, SOWAHC, SOX7, SP3, SPACA4, SPAG1, SPAG17, SPATA33, SPATA4, SPCS1, SPG21, SPNS1, SPNS2, SPOCK1, SPPL2B, SPRYD3, SPTBN4, SRARP, SRBD1, SRD5A1, SREBF1, SRFBP1, SRI, SRP72, SRP9, SRSF5, SRSF9, SRXN1, SSBP2, SSBP3, SSH3, SSNA1, SSR4, ST13, ST3GAL4, STAG2, STAM2, STAMBPL1, STAP2, STAT1, STMND1, STOML2, STPG2, STRN, STS, STT3A, STT3B, STX10, STX1B, STX3, STX7, SUB1, SUCO, SUGP1, SULT4A1, SUMF1, SUN2, SUPT3H, SURF1, SURF6, SUSD5, SV2A, SWT1, SYDE2, SYF2, SYN1, SYNPO2, SYNPO2L, SYPL1, SYPL2, SYT2, SYT8, SYTL1, TAC3, TACC1, TACC3, TAF1C, TAF5, TAF8, TAFA2, TAFA5, TAPT1, TAS2R4, TATDN1, TBC1D19, TBC1D32, TBCA, TBP, TCAP, TCEA1, TCEA2, TCEA3, TCEAL1, TCEAL4, TCF12, TCF7L2, TCN1, TCTN1, TCTN3, TDP2, TEAD3, TEF, TEKTIP1, TENT5B, TENT5C, TEPSIN, TET1, TFE3, TFF3, TGFB1I1, TGFBR3, THAP12, THAP5, THAP6, THBS1, THEM4, THSD1, THTPA, TICAM1, TICRR, TIFA, TIMM22, TIMM9, TIPARP, TIPRL, TJP3, TLCD1, TLR3, TLR5, TM2D1, TMED1, TMED6, TMEM127, TMEM129, TMEM150A, TMEM170B, TMEM179B, TMEM210, TMEM258, TMEM39A, TMEM42, TMEM50A, TMEM64, TMEM86B, TMEM8B, TMEM97, TMLHE, TMPPE, TMPRSS4, TMPRSS5, TMPRSS7, TMSB10, TMX1, TNFRSF18, TNFRSF1A, TNFRSF25, TNFSF4, TNIP2, TNNI2, TNNT1, TNRC6C, TNS4, TOE1, TOP1, TOX3, TOX4, TP53INP2, TPI1, TPM1, TPM2, TPM4, TRA2A, TRAF4, TRAM1, TRANK1, TRAPPC14, TRAPPC6A, TREX2, TRIB3, TRIM21, TRIM23, TRIM34, TRIM62, TRIM66, TRIM8, TRIO, TRIP10, TRIR, TRMT11, TRMT13, TRMT1L, TRMT2A, TRMT6, TRPS1, TRRAP, TRUB2, TSC22D2, TSC22D4, TSEN15, TSEN2, TSEN34, TSHZ3, TSKU, TSNARE1, TSNAX, TSPAN14, TSPAN3, TSPAN9, TSSC4, TTC12, TTC28, TTF1, TTLL9, TUBA1A, TUBB4A, TUBB8, TUG1, TWIST1, TXNDC12, TXNL4A, TYMS, TYW3, TZMP1, UACA, UBA3, UBAC1, UBE2D1, UBE2E1, UBE2K, UBE2L6, UBE2Q1, UBE2Q2, UBE2QL1, UBE2W, UBE3A, UBE4B, UBL5, UBXN4, UBXN6, UBXN8, UCHL1, UCP3, UFL1, UGT2B10, UGT2B15, ULK3, UNG, UNK, UNKL, UPF2, UPK2, UROS, USH1G, USP21, USP53, UTP15, VAMP1, VAMP3, VAMP5, VAPA, VARS1, VARS2, VBP1, VGF, VGLL1, VILL, VMAC, VPS50, VPS52, VRK1, VRK2, VTA1, VWA7, WAPL, WBP1L, WDPCP, WDR27, WDR37, WDR81, WDR87, WDR88, WHRN, WIPI2, WNT4, WRAP73, WSB2, XG, XPO1, XRCC1, YBX1, YBX2, YDJC, YEATS4, YIF1B, YIPF5, YIPF6, YWHAB, YY1, ZBED3, ZBED4, ZBTB20, ZBTB22, ZBTB37, ZBTB42, ZC3H7A, ZC3HAV1, ZCWPW1, ZCWPW2, ZDHHC13, ZDHHC14, ZDHHC18, ZDHHC2, ZDHHC24, ZDHHC4, ZDHHC7, ZFP62, ZFP82, ZFPM1, ZFTA, ZFYVE26, ZFYVE27, ZKSCAN2, ZKSCAN3, ZMAT2, ZNF136, ZNF138, ZNF175, ZNF212, ZNF214, ZNF221, ZNF222, ZNF224, ZNF225, ZNF227, ZNF250, ZNF251, ZNF256, ZNF260, ZNF282, ZNF337, ZNF354C, ZNF382, ZNF385C, ZNF394, ZNF397, ZNF398, ZNF415, ZNF428, ZNF438, ZNF44, ZNF445, ZNF483, ZNF492, ZNF503, ZNF507, ZNF513, ZNF517, ZNF525, ZNF526, ZNF530, ZNF551, ZNF558, ZNF560, ZNF573, ZNF578, ZNF579, ZNF585A, ZNF587B, ZNF593, ZNF597, ZNF598, ZNF599, ZNF652, ZNF653, ZNF669, ZNF709, ZNF710, ZNF714, ZNF721, ZNF726, ZNF727, ZNF730, ZNF764, ZNF771, ZNF782, ZNF790, ZNF8, ZNF804B, ZNF81, ZNF813, ZNF814, ZNF836, ZNF837, ZNF84, ZNF880, ZNF92, ZNHIT6, ZSCAN9, ZSWIM4, ZW10
Column: 44321_2024_88_MOESM7_ESM.xlsx-Sheet1-Unnamed_4

Paper: PMC11251193 (part 4 of 5)
